Paper: PMC13507251
Gene lists read by software from the paper's tables and supplementary files (Rummagene). Names were converted to human gene symbols, whatever the organism studied; row order is not kept.

Column: 41467_2026_76094_MOESM4_ESM.xlsx-UP-Unnamed_0
Genes (742): ZSWIM8 MYLK3 DCHS1 SACK1E TOGARAM2 NPB FAM20A GPC5 SGCZ HOXB2 ADAM32 CASQ2 HSPB7 SOX15 SEMA5A NMU TIFA DMRT3 RHBDL3 UPP2 HOXB3 IRS1 ITLN2 TVP23C PCDH17 ST8SIA2 IMPG2 RTL1 IGSF9 MCC CAPN6 FGFRL1 HLX TVP23A SACK1H ADAMTS12 SLC6A6 CD302 HEPH HEY1 LRRN4 FOXD4L4 HDAC8 EFCAB11 NANOS3 CDK6 NKX3-2 PITX3 TEX15 EOMES ZNF235 PRLR MMP16 UBAP1L ARHGAP23 FAT3 PCDHA3 OR6A2 VSNL1 ZMAT4 PRDM8 GATA3 KCNH6 ZDHHC14 CHSY3 FBXO9 IGFBP6 PDGFRB MUC19 SHISAL2B EBF3 SYT16 AP3B2 TRPM6 SVIP GASK1A PGF SLC7A3 CCDC17 GPSM1 SLC17A8 ART5 TMEM82 DACH1 NELL2 RGS13 ANKRD36 ZHX1 PPP3CA DUSP4 PCDHGA6 LRP10 FAM171B ST6GALNAC5 CDKN2A SEMA3F COL14A1 KIAA0319 SLC25A34 NPNT BTG2 SEMA3D RHOBTB3 ZSCAN5A PERP CPXM1 SCGB3A2 TRIM17 SLC39A4 NRP1 RASGRP3 ENPEP SOX18 QRFPR ERV3-1 CAMK4 EXT2 ANKRD44 GPR4 SNX1 DSG3 PPM1L GATA5 SMAD6 MC1R HAS2 GPR161 NEB PITX2 LARP7 MYH6 COL13A1 PDZD2 B4GALT4 ANTXR2 GPR37 CPE GCNT2 AOAH CDX1 UNC45B NAP1L3 TCIM FBN2 BCAS1 MGAT3 RAB17 EFCAB14 RTN1 LRRC32 EZH2 RELL2 GRAP2 MASP2 SHROOM1 SLC8A1 CRYAB REP15 PCDHGA8 LURAP1L DOCK4 SPOCK1 EFEMP2 SLC40A1 KALRN VEPH1 RET OLFM3 RCSD1 FANCC ATP2B1 RSKR TFEB GCGR PCDHGA10 MOXD1 NUDT11 GPX3 HS3ST5 C10orf143 PCDHGB7 SPON1 TENM1 GPRIN3 FBN1 MAP7 UNC5B COL11A2 PDE4DIP CDH1 TWIST1 WIPF3 HPGD MAGED1 KRT8 CHRD EBF2 CD3D ELOVL4 CHST9 CDH24 NR2E3 ZNF66 LGI1 IER5L ACTC1 ST3GAL3 PCDHA4 LATS2 GNAI1 HOXB1 FBXL7 HPSE2 E2F8 MAST4 GPRASP2 BTD PCDHGA12 PCDH19 CACNA2D3 SMAD9 PCDH9 ADARB1 SAMD5 SLC27A3 PLCB2 TAS2R50 TSLIG3A PDE10A VGF CD70 ATP10D ST14 RIMS1 TMEM47 PLA2G4A RPH3A ANKRD33B NOG PRSS35 LSAMP TAF3 ADAMTS19 AKT1S1 ZCCHC12 SMYD2 ADAM8 GRIP1 TTN ID3 SMYD1 ART1 GASK1B TMEM178B FGD6 JAK3 SIX1 ACVR1 GSDME HECW2 SCN1A SPRY1 EYA1 PCDHB13 CAMK2N1 FREM1 CORIN EML6 LRRN2 ANKRD13B NFASC EBLN2 DGKK OLIG3 KRT18 PLA2R1 GATA6 VIPR1 LPL HLA-B KAZALD1 LRRC4C LMBR1L TSPYL2 CFTR C1RL NAGPA BMP10 RASSF9 ESRRG PIK3R3 PCDHGA11 OTOGL BMP4 FN1 ERMN CTTNBP2 ADGRG6 CYP3A5 TBCE TNNT2 PCBP4 PCSK5 CACNG7 LIX1 GPRASP1 CDH18 TMEM42 FAIM2 NR4A3 EPS8L2 CCDC81 CYYR1 PAG1 PODN EPHX3 CPNE8 FOXC1 CCN3 MYL4 TNS2 PIANP EYA4 ATF7IP2 FAT2 ANKRD1 MCOLN3 MEST LRRC8C ZFPM2 MFAP4 FKBP4 HOXA3 F2RL2 GATA2 TECRL TAS2R30 ADCY3 SHTN1 SLC51B TBC1D9 RHBDD2 HOXA1 KIAA1614 MORC2 EIF5A STEAP2 SP6 ALPK2 SMAD1 COL2A1 UPK1B IGF2 ISM1 ARSB OLFML1 ADAMTS6 BHMT NEBL TNS3 PDGFRA SPARCL1 VIT CIROP SNAI2 DOK4 DOK6 SEMA3E PCDHB10 HAND1 VAV3 RARB C10orf105 ASIC1 IGSF10 TNFSF9 PAPSS1 LRRC55 TNRC18 MANEAL ATP6V0D2 PCDH10 SLC43A2 SLC15A3 CACNG8 GPRC5C TNFSF14 NRG1 ELOVL2 GPR176 EFEMP1 SELENOP GPR137C CPAMD8 HCAR1 ITGB1BP2 TBX1 RASSF5 DLGAP3 SEMA3A TRIP11 TRPA1 THSD1 AEBP1 DKK1 KAZN LCN1 GDNF VDR METTL24 LRP1B CALM1 HCLS1 DDIT4L POU5F2 SKIDA1 PCDHA7 KANK1 HEYL VASH1 CNTNAP5 CFC1 ANKMY1 NCCRP1 SP5 CCBE1 CFAP44 PDGFD C3 ADGRB2 COLEC11 KCTD12 XIRP1 NBPF10 CPA1 SPAAR FAM111A BMP6 SHROOM4 PCDH7 IL1RAPL1 PRDM6 GRID2 ZNF503 ST3GAL6 MYO18B ZBTB16 MAGI2 PLXDC2 PRTG CD244 MECOM DLG2 COLEC12 PCDHGB4 MFAP2 B3GNT5 SLC9A9 SLIT2 MACROH2A2 FNIP2 KCNH7 HS3ST3B1 GALNT5 FLRT2 LMO2 SPIN4 STX11 DOCK9 ULK4 AMER3 GPR83 PCDHGA9 CRHBP CNTN1 VWDE DACT3 PRRT4 FAM110D IL13RA1 PCDHA12 ALCAM KCNK17 PKP2 MUC12 SNED1 MAPRE3 CHAMP1 PCDHAC2 GALNT8 ADCY4 GRB14 NPTXR ARID5B SHC2 ATCAY GREM1 PSMC1 ANKMY2 SLIT3 SHANK2 TMEM88 DNAJC1 PLEKHA6 SLC52A3 SUSD5 MMP11 WDR86 CDH3 DLC1 AMDHD1 SEZ6L PRKD1 SLC47A1 ADAMTS20 CDRT4 CPNE2 NOL4L SLC18A3 ARHGDIB WASF1 GPD1 DYNC1I1 LCP1 C1orf105 CSAD TBX2 MUC16 EPB41L3 FGF10 PRR15 RBMS3 MMP14 RNF112 LTK RNASE1 FHL1 PRDM1 FAM163B MME UNC5C GPR21 MICAL1 MAN1A1 ATOH8 ADCY7 ANKDD1B SNAP25 PCDHAC1 POLR2J2 RAB40AL ARHGEF5 PCDHGB6 CENPV ITGA9 TRHDE ANPEP POU2F2 PLCXD2 LTB4R2 ERVH48-1 GNG4 TRPC4 HOMEZ FBXO32 FAM81A CADM3 MAML3 HTRA1 SP7 FBLN7 SPR ZNF331 TMEM54 PCDH11X MYL7 SAMD14 LHFPL2 CDX2 APELA CGNL1 NECTIN2 ADAM20 C3orf70 TESC TPPP3 PCDHB2 FSHR WLS PIGX DHRS2 RNLS APBA2 SLC37A2 RDH10 TENM2 CNKSR1 NPIPB4 KLKB1 LTB4R ADAMTS10 KCNH2 ARHGAP22 NTRK2 PRRG4 PIP5K1B CROT ANKS1B TRH GPR52 SLC30A2 JCAD RIPOR2 EZHIP COL26A1 TP53I11 TAS2R43 PCDHB8 LOC124903317 SLC35D3 RASAL3 CNTN4 RUNX1T1 SLC7A7 EFNA5 UCHL1 LEF1 BICDL1 SH3TC1 TMC6 SIRPA STYXL2 VAMP8 LYPD6B NRK STRIP2 DMRTA1 SNX18 PTH1R SYNE4 EDNRA ATOSA AKAP4 TAS2R46 PBXIP1 ALOX5 C18orf54 TTC39C PHF14 FAR2 FZD4 FAM89A SLC38A6 LYPD6 IRS4 TAS2R13 UGT3A1 TUBB3 HMCN1 NBPF14 PCDHGA7 MYH7 MRAP2 PLVAP SULF1 CLCN5 SLC7A14 DUSP6 GABRA3 MAP3K5 P2RY6 TICAM1 OTULINL COL3A1 ADGRL3 CD34 CALCR PDE7B FBN3 TAS2R31 LRIG3 MDFIC GAB3 AJM1 PCDH11Y VSIR LTB NEURL1 BMPER SBSPON BMPR1B SLC7A2 DPYSL5 TNNI1 C13orf42 EMX2 COL8A1 AGT RBP1 FAM156B FGF8 LRRTM1 SGK1 LGALS9 ITLN1 COL6A6 ASXL1 SPAG17 CDH23 ANGPT2 BICC1 LAD1 ZFHX4 GXYLT2 BAMBI DCAF12L2 WNT5B CTNNA3 NPR1 FAM13A EBF1 ADGRF4 ITPR1 SIM1 MAP1A SOCS3 APC2 TM4SF1 HOXA7 NUDT10 STEAP1 PLCE1 SNCA TEAD3 RGS4 NID2 CACNA1G LOC102724197 RNASE4 TBXAS1 CAMK2A ARMH4

Column: 41467_2026_76094_MOESM4_ESM.xlsx-DOWN-Unnamed_0
Genes (1017): SOX21 BRF1 EXOSC1 SSC5D UXT KIAA2013 PRKCE USP51 LMO4 ZRANB1 FAF1 PPP1R3C PLAAT3 EML1 TIGD6 NKX6-1 LACTB PGM1 ZBTB14 PLP1 DNPEP ITSN1 EGFR SLC25A18 PARD3 TMEM38B PTRHD1 RPL37 RPL12 PTGFRN L2HGDH FGFR2 DDX60 EFHD1 ENO1 FOXF2 COX6A1 BFAR WWC3 PPP4R4 RELL1 EIF1 POMC LHCGR KLF7 ATP5PO RPS13 TMEM64 MRPS27 RFLNA PAN2 RPS3A PNPLA3 EIF3D COX5A GATAD1 C14orf132 CA9 ATP5MC3 OTX2 ZBED4 ACOT13 SLC16A1 DPH5 PACS2 PKM GDPD2 TTC38 WDR70 PHYHD1 BCL2L13 RPS16 ENPP2 TEX19 RPL36 TBC1D5 RPL8 HK2 H3-3A GSTA4 SFR1 RPRM HADHA RGS17 CDYL GON7 RNF19B KIAA0040 PRIMA1 PCK2 OTUB2 INTS2 NOS1AP COX8A ELP5 DES RPL18 ARHGAP19 JUN MTERF4 MARS1 NANOGP8 DPY30 STON1-GTF2A1L RPS5 PIGM ZNF839 CBX5 STAT3 MTM1 CDC42BPB HS3ST3A1 CYP46A1 TINF2 OSBPL11 POMT1 PRICKLE1 DYSF MTHFD1L RPL15 KCNE3 ARRDC2 STYXL1 CHST4 CLDN7 ACO1 HYAL3 KATNA1 FAM162A DRC3 SCN8A SLC25A51 HPF1 CDHR1 GALNT6 UNC80 IGFBP2 SORCS2 RPS25 GTF2H5 CLCN6 CLEC1A TNFRSF1B MLEC PCCB ATP2B4 UHRF2 SNCAIP VIM NDUFB5 FZD5 LAP3 RTN4IP1 RIOK3 MSN MUC1 RUNX2 CD24 RND2 MYO5B ZFP36L1 SH3KBP1 ACACA CFAP96 GALNT17 MTMR12 ARHGEF39 CRTC3 LMO1 TRIB2 NDUFA10 BOC SLC16A10 PLAT SETDB1 ECH1 ZNF436 RACK1 ALG9 PTGR1 MNMIP1 VAMP1 CD6 IFI27L1 BTF3 FRRS1L ZSCAN31 RPS20 RPL34 BKGD WDR45B DDX41 CNOT8 GJA5 KDM7A INPPL1 MED14 GPR153 ARSL L1TD1 SEC11A ARL2BP SEC22C ACTN3 SRPX CEP19 LYSET USP11 CABP1 ARLN CARS1 STEAP3 SUPT3H FAM219B CDH9 EVL RPS18 MSI1 PPCS HAX1 BCL2L2 CHD2 SCUBE3 BTBD3 DLST SP8 ABCG2 MRPL15 SLC4A8 ZNF550 SULT1C4 LARP1 RPL27A TMT1A EML4 PITPNC1 RTL6 NDUFS4 MMP24 RHOU YARS1 FA2H PPP1R16B BTG1 COQ5 CYSTM1 S100PBP PRUNE2 ADPRH SCCPDH FAM220A UBE2D2 HK1 CNIH4 RPL7 TSPAN31 RNF113A RPL24 PPIC VSIG10L SLC25A12 ASNS PSMG2 EEF1B2 RPS6 ALDH1L2 RPS15A GEMIN8 LEMD2 CELF5 DBX1 SALL4 PADI3 PTPRR PAK1 DENND6B TOX2 TCF7L1 PLXNC1 SLC25A37 RPP38 PCBP2 EPHA7 MYH15 RPL6 LBP SMS MTUS1 PARS2 AP3M2 C11orf68 MTARC2 FZD1 PYGL MPI PTPN9 CNOT10 DNAJC19 SOX3 DARS2 BRI3 RNMT SLC25A29 FOXK2 NEK9 ATL3 NUP133 NSMCE1 TFAP2C MTRES1 VEGFA ZBTB25 PJA1 CHKA SLC22A23 DIO3 FST PFKFB4 ARB2A RPS7 CDC42EP4 TRPC6 PTPRB TRIB1 LRIG1 DEPTOR PHF11 KIAA1549L FZD2 PRODH RPL10A CA14 GPR160 KXD1 EMILIN3 MDH1 TCTA STAR MTO1 NHLRC1 EIF3F AP2M1 ADD2 CACNA1B CBL FOXK1 GRPEL2 L1CAM NAGS EIF2D A2ML1 WNT8B ECSIT HMGB3 PGM2 PKNOX2 RPL21 QRSL1 ZNF75D PHKB PHPT1 TPP1 MRPL45 TMEM185B EIF4A2 NKAIN1 GPRC5B DNAJC4 PCDH1 RPL5 VPS25 GHRH SLX4 SLC6A15 GATM PFDN6 NCEH1 TIMP4 SEMA5B CHI3L2 ZNF275 NRCAM C8orf88 LETMD1 PDE6G HNRNPC BHLHE41 MTHFSD GRAMD1B PABPC1 INTS13 ADSS1 SUDS3 COX15 ZIC3 TARS1 LDHA MYO1E CHST15 IFI27L2 RARRES2 CCNI SQLE UQCRFS1 EPHA3 SLC25A5 CS SNRPN CHST10 ADA CCDC8 ASPH WDHD1 ADA2 POLDIP2 SLC25A44 UQCRB LYRM4 YEATS4 PGD NANOG PCID2 GLRX5 TMEM131L SMIM24 FGFBP3 EI24 MATN2 ARGLU1 PSPH SERPINA11 ATP6V1C2 ZNF592 MLN SDHD STC1 FAM3A COX5B CLTRN GCHFR ABCD1 LSM14B YY1 RPL3 KDM4B TMEM52B ZNF777 DGCR6 XPNPEP1 SND1 AIPL1 ZNF296 ERI3 GPI IPO5 STC2 P4HA2 SLC6A8 PCBD2 GPC6 CLPX AKAP1 UBQLN4 CKS1B PHB2 RASSF3 CBFA2T3 MAP3K1 CD46 PPP1CC ATP5F1A SLC9A4 INAFM2 PRIM1 GSE1 MYCN GFPT2 AMFR COX6B1 EIF4B MTHFD2 HINT3 UQCRH KLHL12 RAB33B WASF2 PGPEP1 TOP1MT TPCN1 DENND5A AK7 FDFT1 ZNF501 ADCY2 NUDT5 UNC13B PHACTR1 CD109 RIMKLA RBX1 ZHX2 STAMBPL1 CILP FNBP1 SOBP STOX2 ZFAND3 PRDX2 MVP GPATCH2L ADAMTS4 TNPO3 ANKZF1 DTX3 CD9 TMEM151A ADGRG1 DCAF7 BNIP1 IDH3G CKB ETV4 RPL38 PODXL RPS8 TAF4B SSRP1 NAP1L1 ZNF398 PARP16 ST6GAL1 WASL MOAP1 NT5E FKBP1B NME5 DENND4B KHNYN LTAP1 PAAF1 BEND4 ZBTB42 PANX1 LAMTOR5 DHTKD1 PHLPP2 SWAP70 RCAN3 FEZ1 LUZP2 PTAR1 NUPR1 ACAT1 RFNG EPRS1 CCDC6 P4HA1 IFT70A CDCA7L JARID2 HPD SPAG4 THG1L C10orf88 ZBTB18 DECR1 DPYSL2 TPT1 LEMD3 SLC25A33 ZNF517 RPL37A TNMD KCTD7 IPCEF1 SPRYD4 ATG7 ATP6V1G1 DALRD3 BUB3 TRABD2B DELE1 PYGM TENM4 DYNC1H1 TAF1 MTIF2 PLEKHG1 MINDY2 ZCWPW1 RPL10 NUDCD2 TOMM7 KLHL36 THUMPD3 FBXL14 BICD1 GID4 HINT1 C2orf72 VMA22 ECHDC3 AKT1 FEM1B SCD KLHL7 RAB3B GAB2 PFKP IARS2 NUDT3 RAB38 RPL35A DVL3 DUSP16 TUBB2A STPG1 GARIN1B CCNY MEGF10 SAP30L PER2 PPA1 COX7A2L ZBED8 WSCD1 DRAXIN CHGB SLC41A3 TLE5 UPK1A DMRTA2 HHIPL1 ULK2 SNRNP200 LRRC25 LCMT1 GLIPR1L1 CIZ1 PLA2G3 IGFBPL1 DYNLT5 CUBN ZXDC LAMC1 MEX3B EXOC3L4 MT-ATP8 PPP1R3G PROCR AUTS2 SHISA3 PRDM14 RPLP0 CLMN CFAP263 LARS1 C6orf120 IGSF1 COPG2 MYORG ZSWIM5 OXA1L ALDOC TRIM14 PREX2 IFITM3 H2BW1 CAMLG GGA2 COQ9 PCSK9 YAF2 LIPT1 VPS35L ITPK1 CES1 HRK DCPH1 UBE2C FAM178B CETN2 SLC16A2 RGS16 TSPAN18 KDM3A PPP1R21 SOCS4 ARHGAP39 HIGD2A NARS1 PMPCB COMMD7 NRIP3 NUTM2G TOMM20 C6orf141 VDAC2 RCOR2 NT5DC3 TLE1 DPYSL3 MTFP1 TMEM254 SPATA12 POU3F2 GLUD1 SPTSSA FBXL2 TCEA1 MRPS18B FLVCR1 CHAC1 UBA52 C8orf34 CCND3 CLEC18B RPL4 SBF2 GAPDH RSBN1 AKAP7 SEMA3C RPA3 ZC3H10 REPIN1 COQ6 ATP1B2 ALPL TBCA PMF1 TMEM14C ZFHX3 FNDC4 CDC20 KLHDC2 ILRUN BTF3L4 IGDCC4 USP44 EDEM2 TKT RFX2 SNAPIN PITPNM3 GPC4 METTL5 MTMR8 CLK1 SNRPD2 RAPH1 MOK ANKRD13A RNF181 PDHA1 LRP4 ACBD5 NANOS1 ANKRD9 FAT1 FOXB2 RPL23A FBLN1 NRDC ANKFY1 SEMA4A PGAM1 METTL23 ANOS1 TMEM268 RNF11 EEF2 PCCA INSIG2 PSAT1 TRPS1 RPL19 RNF182 KIF13A PLEKHG6 RAPGEF1 RUFY1 TAPBP PARP1 ZXDB GABRQ LGALS12 STING1 GLT8D1 CASC3 NOB1 MTA1 MED29 GRIN2B NDUFAF7 LRIG2 RPS12 AP2A2 CYP2S1 LOC728743 PIGU SARS1 SH3TC2 KDM4C TRIM69 WDR54 MMAB SLC13A3 PLAAT4 MAP6 MPV17 RBM24 MT-ND4L ATP5MJ MAP2 ATP5F1B SIRT2 NECAB1 KLC4 KLF8 LTA4H CLEC4D MTA3 SAP18 CHP1 STAT5B FEZF1 SYN3 MYO1D SLC9A7 CDKL2 MTCH2 PEBP1 TRIM44 AARS1 QARS1 TUBB2B YEATS2 RSL24D1 ASS1 GSPT2 CCDC160 CIPC UQCRC1 B4GALT5 ZNF34 MKRN1 TRIM32 HLTF FUNDC2 BCOR MED13L VAT1L SERPINF1 IRF2BPL RPL22 ANAPC16 NFE2L1 DYNC1I2 C1orf226 CRIP1 NNT DNMT3B ATP9A DNAJA3 ARHGAP1 LIX1L GPT2 RPL30 ST13 RIN3 NCOR2 AGBL5 RDX FAM120AOS LZTS1 VLDLR ATP1A2 OST4 CFAP36 ACADM RRAS ISLR2 NLRC5 ADM HES1 PTPRZ1 CHN1 E2F5 VGLL3 PRRC2B BOD1 SYT6 PLPP1 MSL2 CTPS2 CCNG1 VKORC1 BSG FXYD5 TMEM231 GMEB1 JOSD1 NHEJ1 MRPS33 GABPB2 EMD ATP5MC2 NCAPD2 SMIM10L2A COMMD6 SIK2 MRPS5 GDF10 IFT52 SLC22A15 OSBPL1A CEL KIF4A WNT9A SH3PXD2A CDK7 LIF DEGS1 RAB39B RUVBL1 PNMA2 APEX1 ATF3 INHBE UBE2O LRRK1 TRIM8 AK4 BNIP3 ZNF205 NPC2 AMZ2 SMIM19 UQCC6 TLL2 INF2 PPIP5K1 MYO10 VAT1 CCDC85C CDCA7 PPP2R5C LIMCH1 PLK1 NHS SGCD TRIM22 TOX RPL9 CC2D2A ECI2 DNASE1L1 PYGB MAGEB3 TP53BP1 PIM2 CHCHD3 VAV2 IFT172 SERPINA5 RPL27 BLCAP CCND2 PGK1 NDUFA8 TMEM18 SAMM50 AZIN2 SLC45A3 RPS29 BEND3 PLGRKT PDK1 DDB1 ZNF362 POLR1D CECR2 MACROD2 DARS1 PNCK PDZD11 C1orf56 LDLR FZD8 KIF26A SF3B3 PDCD2 FOXP4 DNAAF9 TUNAR CABLES1 STK39 MAD2L2 NDUFAB1 ABCB7 BLVRB HADHB SOCS7 IGBP1 COQ2 DDIT3 PMEPA1 NOA1 ZNF333 FAM229B DLAT C11orf87 TMSB4X CLU ECPAS IQCK
